Paper: PMC11047442
Source: Rummagene, which extracts columns of genes from supplementary tables. Genes are given as human symbols even where the study used another organism, and not in the table's order.

Column: antioxidants-13-00456.nxml-Table_2-Groups
Genes (8): ATP5PF, F10, F2, F3, F5, F7, F8, F9
